Paper: PMC3024322 (part 2 of 2)
Gene lists read by software from the paper's tables and supplementary files (Rummagene). Names were converted to human gene symbols, whatever the organism studied; row order is not kept.

Column: 1471-2105-11-609-S7.XLS-HuRef_SUMMARY-Unnamed_13
Genes (1119): AASDH ABCA10 ABCA6 ABCB1 ABCD2 ACBD6 ACER3 ACOX1 ACSL6 ACVR1 ADAM12 ADAM18 ADAM19 ADAMTS16 ADAMTS19 ADAMTS20 ADAMTS3 ADAMTSL1 ADAMTSL2 ADCK1 ADCY10 ADCY2 ADD2 ADGRG1 ADGRL3 ADGRV1 ADK ADSS2 AFF2 AFF3 AFF4 AFG1L AFG2A AGAP5 AGTR1 AHR AIFM1 AIG1 AK5 AK9 AKAP13 AKAP8L AKAP9 AKT3 ALK AMPD3 AMPH ANK1 ANK2 ANKFN1 ANKRD10 ANKRD11 ANKRD12 ANKRD13C ANKRD17 ANKRD27 ANKRD29 ANKS1A ANO3 ANO4 ANP32B ANP32E AP1AR AP3B1 APBB1IP APLN ARFIP1 ARHGAP12 ARHGAP22 ARHGAP24 ARHGEF11 ARHGEF7 ARIH2 ARMC2 ARMC9 ARRDC5 ARSB AS3MT ASB5 ASH1L ASIC2 ASPH ASRGL1 ASTN2 ASXL1 ATAD3A ATE1 ATF6 ATF7 ATF7IP ATG10 ATG7 ATP10B ATP10D ATP11B ATP13A4 ATP6V0D1 ATP6V1E1 ATP6V1H ATXN2 ATXN7 AUTS2 AVL9 B4GALNT2 B4GALT5 BABAM2 BACH2 BANK1 BAZ2B BBS4 BBS5 BCAS3 BCO2 BDP1 BFSP2 BICDL1 BIRC6 BLTP1 BMP6 BMS1 BNC2 BPTF BRCA2 BRDT BRINP3 BTAF1 BTBD10 BTRC C11orf65 C18orf63 C1orf198 C1orf21 C8orf34 CA10 CACNA1B CACNA1C CACNA1I CACNA2D1 CADPS CAMK1D CAMK4 CAMKK2 CAMSAP1 CAMSAP2 CAMTA1 CAP2 CAPG CAPRIN1 CAPS2 CARF CAST CBL CCDC117 CCDC146 CCDC178 CCDC40 CCDC73 CCNB1IP1 CCNY CD109 CD226 CDA CDC40 CDH12 CDH19 CDH3 CDH7 CDK13 CDK14 CDKAL1 CDKL2 CECR2 CENATAC CENPK CEP128 CEP135 CEP192 CEP290 CEP44 CEP78 CEP97 CEPT1 CERS6 CETN3 CFAP263 CFAP299 CFAP52 CFAP54 CFAP70 CHD2 CHD5 CHEK2 CHI3L2 CHMP7 CHN2 CHRNA7 CHRNB3 CHST9 CHUK CIMAP2 CISD1 CKAP4 CLDN18 CLGN CMSS1 CNBD1 CNBD2 CNKSR3 CNOT10 CNTLN CNTN1 CNTN4 CNTN5 CNTNAP4 COBLL1 COL11A1 COL12A1 COL24A1 COL26A1 COL8A1 CPEB1 CPEB3 CPNE4 CPNE8 CPQ CRB1 CREB5 CREBBP CREBL2 CREBRF CREG2 CRISPLD2 CRMP1 CSMD1 CSMD3 CSRNP3 CTNNA1 CTNNA2 CTNNA3 CTNNBL1 CTPS2 CUX1 CWC25 CWC27 CYBC1 CYP2C19 DAB1 DACH2 DBN1 DCC DCDC2 DDX27 DENND1A DENND1B DERA DEUP1 DGKB DHX16 DHX36 DHX57 DIAPH2 DIS3L2 DISC1 DISP3 DLG1 DLG2 DNAH5 DNAH7 DNAH9 DNAJC1 DNAJC21 DNMT3L DOCK1 DOCK10 DOCK4 DOCK7 DOK6 DPP10 DPYD DPYSL5 DSN1 DST DTD1 DTNA DTNB DTNBP1 DYNC2H1 DYNLRB1 DYNLRB2 EBF1 EDC3 EDEM2 EFR3B EHMT1 EIF2B1 EIF2B3 EIF2S1 EIF3H EIPR1 ELAPOR2 ELP3 EML5 ENAH ENOPH1 ENOX1 EP300 EPB41L2 EPB41L5 EPC1 EPHA3 EPHA5 EPHA7 EPHB1 EPX ERBB4 ERBIN ERC1 ERC2 ERG ERLIN1 ETNPPL ETV6 EVI5 EXOC2 EXOSC10 EXT2 EYA4 EYS F10 F13A1 FAAP100 FAF2 FAM120A FAM227B FAM241A FANCD2 FANCM FARSB FBXL13 FBXO9 FCGR3A FCHSD2 FER1L6 FGF12 FGF14 FHIT FKBP15 FMN1 FMR1 FNBP1L FNTB FOCAD FOLH1 FOXJ3 FRK FRMD6 FRMPD4 FSTL1 FUT8 FYB2 FYTTD1 GABBR2 GABRA3 GABRB1 GABRG3 GALK2 GALM GALNT13 GALNT17 GARRE1 GAS7 GATAD2B GBA3 GDAP1L1 GDPD1 GFPT2 GHR GIGYF2 GIPC2 GLCE GLIPR1 GLP2R GLYATL1 GMDS GMEB1 GNA12 GNA14 GNE GOLGA4 GOLIM4 GOSR1 GOT2 GPBP1 GPC5 GPC6 GPR107 GPR155 GPRC6A GRIA4 GRID2 GRIK1 GRIK2 GRIP1 GSE1 GSK3B GSN GSPT1 GTPBP10 GUCY1A2 GULP1 HACD2 HACE1 HDAC4 HDAC8 HDAC9 HEATR5B HEATR6 HECW1 HECW2 HEG1 HENMT1 HERC1 HERC3 HERC4 HERPUD2 HEXB HFM1 HHAT HIBADH HMCN1 HMGCR HNRNPC HNRNPM HNRNPR HNRNPUL1 HOOK3 HORMAD1 HPCAL1 HPSE HPSE2 HSD17B12 HSF5 HTT HYDIN ICA1 IGF2BP2 IGSF21 IKBKE IL13RA2 IL1RAP IL1RAPL1 IL1RAPL2 IL20RB IL4I1 ILF3 ILRUN IMMP2L INAVA INTS4 IP6K1 IPO5 IQCJ IRAK3 ITGA1 ITGB6 ITPR2 ITPRID2 ITSN1 JCAD JMJD1C JPH2 JUP KANSL1 KATNAL1 KCNAB1 KCND3 KCNH1 KCNH5 KCNH7 KCNIP1 KCNK10 KCNQ3 KCNQ5 KCTD3 KCTD8 KCTD9 KDM1A KDM4C KDM5D KHDC4 KIAA0825 KIAA1217 KIAA1328 KIF13B KIF24 KIF3B KIF5B KIZ KLC4 KLHL1 KLHL14 KLHL2 KMT2E KNTC1 L3MBTL4 LAMA2 LARGE1 LARGE2 LARP1 LARP1B LARS2 LCP1 LDB2 LDLR LHFPL3 LHFPL6 LIMCH1 LIN52 LIN7A LINGO1 LINGO2 LMTK3 LOXHD1 LPGAT1 LPIN1 LPP LRBA LRP1B LRRC36 LRRC3B LRRCC1 LSAMP LSM3 LSR LSS LYZL1 MACROD2 MAGI1 MAGI2 MAGI3 MAML3 MAN1A1 MAP3K13 MAP3K15 MAP3K9 MAP4K4 MAP7 MAPRE2 MASP1 MBNL1 MBOAT2 MCM2 MCTP1 MCTP2 ME1 MEAF6 MECOM MED12L MED13 MED24 MEF2C MEIS2 METTL15 METTL16 MFF MFN2 MGA MGAT4C MICAL3 MICU3 MITF MLLT3 MMP20 MOB1B MOB4 MOXD1 MPHOSPH6 MPPED2 MRC2 MROH9 MRPS5 MRTFB MSH2 MSRA MTG2 MTMR12 MTTP MTUS1 MTUS2 MYCBP2 MYG1 MYH13 MYO18B MYO1B MYO1D MYO3B MYO5C MYOM3 MYRFL NAA15 NAALADL2 NALCN NAMPT NARS2 NAV3 NCAM1 NCEH1 NCKAP1 NCKAP5 NCOR2 NDFIP2 NDST4 NDUFA10 NDUFAF1 NEDD4L NEGR1 NEK11 NELL1 NELL2 NEO1 NETO1 NFIB NFKB1 NFYC NHEJ1 NKAIN2 NLGN1 NLGN4Y NLK NME7 NOL9 NOS1AP NPAS3 NPR2 NPR3 NPRL3 NPSR1 NR3C2 NR6A1 NRG1 NRG3 NRK NRXN1 NRXN3 NSG1 NSG2 NSL1 NSUN6 NUDCD3 NUDT15 NUFIP1 NUMB NUP153 NUP210L NUP214 NVL ODF2 OGDH OLA1 OOSP2 OPCML OPRM1 ORC2 ORC3 ORC5 OSBPL1A OVCH2 OXCT1 P3H2 P4HA1 PAAF1 PACRG PAH PAK1 PALB2 PALM2AKAP2 PAN2 PARD3B PARP4 PARVB PATJ PBRM1 PCDH11Y PCDH15 PCDH19 PCDH9 PCGF6 PCNX2 PCSK5 PDE1A PDE3A PDE3B PDE4B PDE5A PDE7A PDE7B PDGFC PDGFD PDLIM5 PDSS2 PFKP PGCKA1 PGM5 PHACTR4 PHF20 PHF21A PHF6 PHF8 PHKA1 PIGK PIK3C2G PIK3CA PJA2 PKD1L1 PKD1L3 PKHD1 PKN2 PKNOX2 PKP2 PLA2R1 PLAC8L1 PLCB1 PLCB4 PLCE1 PLCXD2 PLEKHA4 PLEKHG1 PLSCR4 PLXNC1 PNO1 POLQ POLR2H POPDC1 POSTN POU2F1 POU2F2 PPARG PPFIA2 PPFIBP2 PPHLN1 PPIP5K1 PPM1E PPM1H PPM1L PPP1R12B PPP1R13L PPP1R14C PPP1R9A PPP2R3A PPP2R5E PPP3R1 PPP5C PRC1 PRCP PRDM11 PRDM5 PREP PRKAR1B PRKCE PRKDC PRKG1 PRKG2 PRKN PRKRA PRLR PRP4K PRR16 PRSS38 PSD PSD3 PSMD1 PSME4 PTK2 PTPN13 PTPN22 PTPRD PTPRJ PTPRQ PUS7 PXMP4 PYGO1 RABGAP1L RAD50 RAD51B RADX RALGAPA1 RALGAPB RALGPS2 RALY RALYL RANBP10 RANBP17 RANBP2 RAPGEF4 RAPGEF5 RBFOX1 RBKS RBM47 RBMS1 RBMX2 RC3H1 RCOR3 REDIC1 REPS2 RGS6 RGS7 RGSL1 RICTOR RIT2 RNF125 RNF13 RNF130 RNF145 RNF150 RNF169 RNF17 RNGTT RNPEP ROR2 RP2 RPA3 RPN2 RPS4Y1 RPS6KA5 RRAS2 RSF1 RSPRY1 RSRC2 RTF1 RTTN RXFP1 SACK1B SAMD12 SAMD8 SAR1A SARS2 SASH1 SASS6 SATL1 SCAP SCARA5 SCEL SCFD2 SCHIP1 SCN10A SCN2A SCO1 SDC2 SEC14L5 SEC24B SEC24D SEC63 SEL1L2 SEMA3A SEMA3E SEMA5A SEMA5B SERPINA12 SERPINE2 SERPINI2 SESN3 SETBP1 SETD3 SETD5 SF3A3 SGCZ SGMS1 SH2D4B SH3RF3 SH3TC2 SH3YL1 SHOC2 SHROOM2 SHROOM3 SIPA1L1 SKIC3 SKIL SLC12A1 SLC12A8 SLC14A2 SLC16A10 SLC24A3 SLC25A12 SLC25A13 SLC25A16 SLC25A3 SLC26A3 SLC26A7 SLC27A4 SLC35D2 SLC35D4 SLC35F3 SLC44A1 SLC44A5 SLC4A5 SLC5A7 SLC66A3 SLC7A1 SLC7A14 SLC9C2 SLIT3 SMAD1 SMAD2 SMAD6 SMARCC1 SMCHD1 SMG1 SNCAIP SNTB2 SNUPN SNX14 SNX25 SNX27 SNX3 SORBS2 SOS1 SOX5 SOX6 SP1 SPAG16 SPAG17 SPAST SPATA1 SPATA17 SPECC1L SPICE1 SPIN1 SPSB4 SPTBN4 SPTBN5 SPTSSB SRCAP SS18 SSH2 STAB1 STAG3 STIM2 STK3 STK38L STOX1 STOX2 STXBP5 STXBP6 SUCLG2 SUPT3H SVEP1 SYNE1 SYNPO2 SYS1 SYT14 SYT17 SYT3 TAF1B TAF4B TAFA4 TAOK1 TARBP1 TARS3 TBC1D12 TBC1D14 TBC1D19 TBC1D5 TBX5 TCF12 TCF4 TCF7L1 TCP10L TDP1 TDRD5 TEAD1 TEC TENT2 TEX11 TEX9 THADA THOC7 THOP1 THSD4 THSD7A THSD7B THUMPD2 TIMP2 TIPE3 TIPIN TJP1 TLE4 TLL1 TMC1 TMC2 TMC5 TMEM108 TMEM117 TMEM132D TMEM154 TMEM164 TMEM196 TMEM201 TMEM242 TMEM255A TMEM65 TMPRSS11F TMTC1 TMTC2 TNNI3K TNR TOM1 TOMM20L TOP2B TOR1AIP1 TOX TPD52 TPGS1 TPTE2 TRANK1 TRHDE TRIM2 TRIM33 TRIM37 TRIM67 TRIP11 TRPC3 TRPS1 TSBP1 TSEN2 TSGA10 TSHR TSPAN10 TTLL5 TTN TUBGCP3 TXNDC5 TYW3 UBE2D3 UBE2G1 UBE2K UBE2O UBE2T UBE3D UBQLN4 UCK2 UGT8 UIMC1 ULK2 ULK4 USH2A USP24 USP32 USP35 USP39 USP9Y UST UTP20 UTY VCF2 VCL VEGFC VEGFD VEPH1 VHL VIT VMP1 VPS13B VPS13C VPS13D VPS53 VWA3B VWA5A WASF2 WDFY2 WDFY3 WDR25 WDR27 WDR35 WDR37 WDR48 WDSUB1 WNK1 WWC1 WWOX XG XKR4 XRCC4 YAP1 YARS1 YTHDC2 YY1AP1 ZBTB20 ZC3H7B ZDHHC14 ZFP3 ZFP69 ZFP82 ZMAT3 ZMAT4 ZMYND12 ZNF148 ZNF280C ZNF287 ZNF341 ZNF343 ZNF354A ZNF365 ZNF366 ZNF396 ZNF41 ZNF454 ZNF484 ZNF536 ZNF543 ZNF623 ZNF670 ZNF682 ZNF700 ZNF804A ZNF804B ZNF93 ZNG1B ZSCAN18 ZSCAN29

Column: 1471-2105-11-609-S14.XLS-RESULTS_Chimp-Unnamed_8
Caption: and partially recapitulate a study published earlier by Sen et al [46] (Additional files **14**)  Additional file 14RISCI validation by comparison with earlier studies. Comparison of RISCI results with Sen et al data  Click here for file
Genes (188): ABCD2 ABRAXAS2 ABTB2 ACTG2 ADAMTS2 ADAMTS6 ADAMTS7 ADGRE1 ALDH7A1 AP1G1 AP4E1 ARHGAP12 ASTN2 ATP6V0A4 ATP6V0E1 BAIAP2 BCAM BKGD BMPR2 BNC2 CACNA1E CACNA1I CACNB1 CAPRIN1 CATSPERB CBL CBX1 CCAR1 CCDC40 CDK11B CERS4 CHID1 CHRNA3 CMTM4 CNOT6 COPS7B CPSF1 CTDSP2 DAG1 DDX27 DHX34 DHX57 DLGAP1 DMRT1 DNAH9 DPP9 DTD1 DYNC1H1 ECE1 EIF4G3 EMSY ENPP3 EPHB2 ERO1A ESRRB ETHE1 FABP6 FAM216A FAM234A FAT3 FBN3 FBXO6 FOXP1 FUT6 GALM GAS7 GDPD5 GGT5 GINS1 GNAL GPC5 HEATR5B HYDIN IL6ST IP6K1 IQCK IRAK2 JAKMIP1 KCNK6 KDM2A KIF24 KIF26B KLHL25 LARGE1 LIN52 LRRC49 MAN2B1 MAPKAP1 MARVELD2 MCF2L2 MEIS3 METTL16 MGRN1 MIDEAS MRPL37 MTO1 MYO3B NACC2 NDRG3 NEDD4 NEXN NFATC2 NIPSNAP1 NSRP1 OMA1 PACC1 PACS1 PC PDCL3 PDIA4 PDZD2 PID1 PIP5K1C PITPNM3 PKD1 PKIG PLXNC1 PPIL4 PPM1E PRAG1 PRDM12 PRKAB2 PRKAR1B PROZ PRPSAP2 PRRX2 PSTPIP2 RALGAPB RASSF2 RBFOX1 RBM6 RETREG3 RFC2 RNF111 RNF14 RNF24 RNGTT RPA2 RPH3A RPH3AL RPRD2 RRM2B RYR1 SASH1 SCAP SEC14L4 SELENOI SGK3 SLA2 SLC35E2B SLC3A2 SND1 SOX13 SPECC1L SPSB1 SRPK2 STX8 SV2C SVOPL SYT9 TAF1B TAOK3 TATDN2 TBCE TEX26 THAP8 TLL2 TMC2 TMEM39A TMEM80 TNRC6A TOP1 TRIM14 TRIM24 TSGA10 TSNAXIP1 TVP23B UACA UIMC1 USP10 VMP1 XAF1 ZAN ZMIZ1 ZMYM1 ZNF28 ZNF595 ZNF763

Column: 1471-2105-11-609-S14.XLS-RESULTS_Chimp-Unnamed_11
Genes (130): ABCD2 ADAMTS2 ADAMTS6 ADGRE1 ALDH7A1 AP1G1 AP4E1 ARHGAP12 ASTN2 ATP6V0E1 BAIAP2 BCAM BMPR2 CACNA1I CAPRIN1 CBL CCAR1 CCDC40 CD70 CHID1 CHKB CMTM4 CNOT6 COPS7B CTDSP2 DAG1 DDX19B DDX27 DHX34 DHX57 DLGAP1 DYNC1H1 ECE1 EIF4G3 ENPP3 EPHB2 ERCC1 ERO1A ESRRB FABP6 FAM234A FBN3 FBXO6 FKBP5 GGT5 GNA15 GNAL GPC5 IL6ST IP6K1 IQCK JAKMIP1 KCNK6 KDM2A KIF26B LARGE1 LRRC37A LRRC49 MARVELD2 MCF2L2 METTL16 MGRN1 MRPL37 MTO1 MYO3B NACC2 NEDD4 NEXN NFATC2 NIPSNAP1 NUP160 PACS1 PDCL3 PDIA4 PIK3CB PIP5K1C PITPNM3 PKD1 PLXNC1 PPIL4 PPM1E PRDM12 PRKAB2 PROZ PRPSAP2 PRRX2 PSMD7 PSTPIP2 RASSF2 RBM6 RFC2 RHBDL2 RNF111 RNF14 RNGTT RPH3A RPH3AL RRM2B SASH1 SCAP SGK3 SLC25A4 SLC3A2 SMPDL3B SOX13 STX8 SV2C SYT9 TAOK3 TATDN2 TBCE TFDP2 TLL2 TMC2 TMEM39A TNRC6A TNS3 TOP1 TRAT1 TRIM14 TRIM24 TSNAXIP1 UACA USP10 VMP1 WDR41 ZC3H6 ZMIZ1 ZNF595 ZRANB1

Column: 1471-2105-11-609-S4.XLS-Truncated_L1HS_DETAILS-Unnamed_7; 1471-2105-11-609-S4.XLS-Chimp_SUMMARY-Unnamed_19; 1471-2105-11-609-S4.XLS-Celera_SUMMARY-Unnamed_19; 1471-2105-11-609-S4.XLS-HuRef_SUMMARY-Unnamed_19
Caption: files 1, 2 and 3 and truncated L1HS elements (Table 1, Additional files 2, **4**)  Additional file 4Truncated L1HS results. Truncated L1HS results for reference human genome comparison with chimpanzee, Celera and HuRef genomes  Click here for file
Genes (287): ABCA10 ABLIM2 ADAM12 ADAMTS20 ADCY1 ADCY2 ADH7 AFF2 ALDH1A1 ALPK1 AMN1 ANKFN1 ANKH ANKHD1 ANKRD44 AOAH AP3B2 ARAP2 ARHGAP24 ARHGAP6 ARL15 ARMH4 ASIC2 ATG7 ATP2C2 ATP9B AUTS2 BANK1 BLTP1 BNC2 BPGM BRAF BRINP3 C1orf146 C6orf118 CADM1 CADPS CAP2 CATSPERT CBLB CCDC171 CCDC7 CCDC90B CDH20 CDH7 CDH8 CDYL2 CFAP299 CFTR CLASP2 CNTN5 CNTNAP2 COL24A1 COL6A6 COLEC12 COMMD1 COX7B2 CPNE4 CPQ CREB3L2 CREB5 CSMD1 CSMD3 CTNNA3 CTNND2 CXCL13 DAB1 DACH2 DCDC1 DCN DCX DDX10 DDX60L DENND1B DGKB DICER1 DIP2C DLG2 DMD DMXL2 DNAAF11 DNAH14 DNAJC5B DPP10 DPP6 EDA EEIG2 ENTHD1 EPB41 EPHA6 EPHB1 EPM2A EYS FAF1 FBXL7 FCHSD2 FHIT FIG4 FNBP1L FRMD3 FRYL FSHR GABRA3 GABRB1 GABRG1 GABRG3 GAP43 GBE1 GNG2 GOLGA7 GPC5 GPC6 GPHN GPR158 GPRC6A GRAMD1C GRID2 GRIN3A GRM7 GSK3B HDDC2 HECW1 HECW2 HFM1 HIP1 HIVEP3 HPSE2 HTR2C HTR4 IBTK IGF1 IQCJ IQUB ITPR2 JADE2 KCNAB1 KCNH7 KCNH8 KDSR KHDRBS2 KIAA0319L KIAA1328 KIF13B KIF20B KIF6 KLHL13 LDB2 LEPR LHFPL2 LILRA2 LINGO2 LPP LRP1B MACROD2 MAN2A1 MAP2K1 MAP7 MAST4 MBNL1 MCCC2 MCF2L2 MECOM MGAT4C MIA2 MIGA1 MSRB3 MTUS2 MYCT1 MYO5B MYRIP MYT1L NAALADL2 NBEA NCKAP5 NEDD4 NEGR1 NELL2 NF1 NID2 NMNAT3 NR4A3 NRXN3 NUBPL OSBPL1A PAK5 PAPPA2 PARD3B PCDH11X PCDH11Y PCM1 PDE1A PDE4D PEX7 PHKB PIGN PLCXD3 PLEKHA5 PPFIA2 PPP2R2B PRKG1 PRKG2 PRKN PSD3 PTPN13 PTPRD RAB3GAP2 RABGAP1L RAP1GDS1 RAPGEF2 REPS2 RFX3 RNF150 RNF169 ROBO1 RPIA RPS6KA6 RSRC1 RYR2 SBF2 SCMH1 SEMA3A SEMA3E SEMA5A SH3GL2 SH3RF3 SIL1 SKA1 SLAIN2 SLC12A8 SLC22A3 SLC24A2 SLC24A3 SLC2A13 SLC35F1 SLC44A5 SLC45A2 SLC9B1 SLCO1A2 SMAP1 SMG1 SOX6 SPAG16 SPIDR SPOCK3 SRD5A2 SRGAP2B STIM2 STPG2 STXBP5L SUSD4 SYN2 SYNDIG1 SYT9 TAFA2 THRB THSD7A TMC3 TNKS TNNI3K TNS3 TPK1 TRDN TRIM9 TRNT1 TSHR TSHZ2 TTC28 UACA UBE2H ULK4 UNC5C UST VEGFC VPS13A VPS13B VPS13C VPS53 WASF1 WDR7 WDR70 WWOX XKR9 XPR1 ZFAND3 ZMAT4 ZNF407 ZNF438

Column: 1471-2105-11-609-S4.XLS-Truncated_L1HS_DETAILS-Unnamed_10
Genes (321): ABCA10 ABLIM2 ADAM12 ADAMTS20 ADCY1 ADCY2 ADH7 AFF2 ALDH1A1 ALPK1 AMN1 ANKFN1 ANKH ANKRD44 AOAH AP3B2 ARAP2 ARHGAP24 ARHGAP28 ARHGAP6 ARL15 ARMH4 ASIC2 ATG7 ATP2C2 ATP9B AUTS2 BANK1 BLTP1 BNC2 BPGM BRAF BRINP3 BTNL2 C1orf146 C6orf118 CADM1 CADPS CAP2 CATSPERT CBLB CCDC171 CCDC7 CCDC90B CDH20 CDH7 CDH8 CDYL2 CFAP299 CFAP77 CFTR CLASP2 CLCN5 CNTN5 CNTNAP2 COL24A1 COL6A6 COLEC12 COMMD1 COX7B2 CPNE4 CPQ CPS1 CREB3L2 CREB5 CSMD1 CSMD3 CTNNA3 CTNND2 CXCL13 DAB1 DACH2 DCAF12L1 DCDC1 DCN DCX DDX10 DDX60L DENND1B DGKB DICER1 DIP2C DLEU7 DLG2 DMD DMXL2 DNAAF11 DNAH14 DNAJC5B DPP10 DPP6 ECT2L EDA EEIG2 ENOX1 ENTHD1 EPB41 EPHA6 EPHB1 EPM2A EYS FAF1 FAR2 FBXL7 FCHSD2 FGF13 FHIP1A FHIT FIG4 FNBP1L FRMD3 FRYL FSHR GABRA3 GABRB1 GABRG1 GABRG3 GAP43 GBE1 GLCCI1 GNG2 GOLGA7 GPC5 GPC6 GPHN GPR156 GPR158 GPRC6A GRAMD1C GRID2 GRIN3A GRM5 GRM7 GSK3B HDDC2 HECW1 HECW2 HFM1 HIP1 HIVEP3 HPSE2 HTR2C HTR4 IBTK IGF1 IQCJ IQUB ITPR2 JADE2 KCNAB1 KCNH7 KCNH8 KDSR KHDC1 KHDRBS2 KIAA0319L KIAA1328 KIF13B KIF20B KIF6 KLHL1 KLHL13 LDB2 LEPR LHFPL2 LILRA2 LINGO2 LPP LRP1B LRRC4C LRRTM4 MACROD2 MALRD1 MAN2A1 MAP2K1 MAP7 MAST4 MBNL1 MCCC2 MCF2L2 MECOM MGAT4C MGAT5 MIA2 MIGA1 MSRB3 MTUS2 MYCT1 MYO5B MYRIP MYT1L NAALADL2 NBEA NCKAP5 NEDD4 NEGR1 NELL1 NELL2 NF1 NID2 NMNAT3 NMU NR4A3 NRL NRXN3 NUBPL OPHN1 OSBPL1A PAK5 PAPPA2 PARD3B PCDH11X PCDH11Y PCM1 PDE1A PDE4D PEX7 PHKB PIGN PLCXD3 PLEKHA5 PPFIA2 PPP2R2B PRKG1 PRKG2 PRKN PSD3 PSG1 PTPN13 PTPRD RAB32 RAB3GAP2 RABGAP1L RAP1GDS1 RAPGEF2 REC114 REPS2 RFX3 RNF150 RNF169 ROBO1 RPIA RSRC1 RYR2 SBF2 SCMH1 SDK1 SEMA3A SEMA3E SEMA5A SH3GL2 SH3RF3 SIL1 SKA1 SLAIN2 SLC12A8 SLC22A3 SLC24A2 SLC24A3 SLC2A13 SLC35F1 SLC44A5 SLC45A2 SLC9B1 SLCO1A2 SMAP1 SMG1 SNTG2 SOX6 SPAG16 SPATA6 SPIDR SPOCK3 SRD5A2 SRGAP2 STATH STIM2 STPG2 STXBP5L SUSD4 SYN2 SYNDIG1 SYT1 SYT9 TAFA2 TBCK TENM1 THRB THSD7A TMC3 TNKS TNNI3K TNS3 TPK1 TRDN TRIM9 TRNT1 TSHR TSHZ2 TTC28 UACA UBE2H ULK4 UNC5C UST VEGFC VPS13A VPS13B VPS13C VPS53 WASF1 WDR7 WDR70 WWOX XKR9 XPR1 ZBTB20 ZFAND3 ZMAT4 ZNF407 ZNF438

Column: 1471-2105-11-609-S4.XLS-Chimp_SUMMARY-Unnamed_13
Genes (181): ABCA10 ABLIM2 ADAM12 ADAMTS20 ADCY1 ALDH1A1 ANKRD44 AOAH AP3B2 ARAP2 ARHGAP28 ARHGAP6 ARL15 ATP9B AUTS2 BANK1 BRAF BRINP3 BTNL2 CADM1 CAP2 CBLB CDH20 CDH7 CDH8 CFTR CLASP2 CNTN5 CNTNAP2 COL24A1 COLEC12 COMMD1 CPNE4 CPS1 CREB3L2 CSMD1 CTNNA3 CTNND2 DCN DCX DDX10 DENND1B DGKB DICER1 DIP2C DLG2 DMD DMXL2 DNAAF11 DNAJC5B DPP10 ENTHD1 EPB41 EPHA6 EPHB1 FAF1 FAR2 FBXL7 FCHSD2 FIG4 FNBP1L FRMD3 FSHR GABRA3 GABRB1 GABRG1 GAP43 GBE1 GPC5 GPC6 GPR156 GPRC6A GRAMD1C GRID2 GRIN3A GRM5 GRM7 HECW2 HFM1 HIVEP3 HPSE2 HTR2C HTR4 IBTK ITPR2 JADE2 KCNH7 KCNH8 KIAA0319L KIF13B KIF20B KIF6 LDB2 LEPR LILRA2 LINGO2 LPP LRP1B LRRC4C MAP2K1 MBNL1 MCF2L2 MGAT5 MIA2 MYCT1 MYO5B MYRIP NAALADL2 NBEA NELL1 NF1 NID2 NMNAT3 NR4A3 NRL NRXN3 NUBPL OSBPL1A PAK5 PAPPA2 PCM1 PDE1A PEX7 PHKB PIGN PLEKHA5 PPFIA2 PPP2R2B PRKG1 PRKG2 PRKN PSD3 PSG1 PTPN13 RAB3GAP2 RAPGEF2 REPS2 RFX3 RPIA SBF2 SCMH1 SEMA3A SEMA3E SEMA5A SH3GL2 SLC12A8 SLC22A3 SLC24A2 SLC24A3 SLC2A13 SLC35F1 SLC45A2 SLCO1A2 SNTG2 SPAG16 SPATA6 SPOCK3 SRGAP2 STATH STIM2 STXBP5L SYT1 SYT9 THRB TMC3 TNNI3K TNS3 TPK1 TRNT1 TSHR TSHZ2 UACA UNC5C UST VEGFC VPS13A VPS13B VPS13C WDR7 XPR1 ZBTB20

Column: 1471-2105-11-609-S4.XLS-Celera_SUMMARY-Unnamed_13
Genes (302): ABCA10 ABLIM2 ADAM12 ADAMTS20 ADCY1 ADCY2 ADH7 AFF2 ALDH1A1 ALPK1 AMN1 ANKFN1 ANKH ANKRD44 AOAH AP3B2 ARAP2 ARHGAP24 ARHGAP6 ARL15 ARMH4 ASIC2 ATG7 ATP2C2 ATP9B AUTS2 BANK1 BLTP1 BNC2 BPGM BRAF BRINP3 C1orf146 C6orf118 CADM1 CADPS CAP2 CATSPERT CBLB CCDC171 CCDC7 CCDC90B CDH20 CDH7 CDH8 CDYL2 CFAP299 CFAP77 CFTR CLASP2 CLCN5 CNTN5 CNTNAP2 COL24A1 COL6A6 COLEC12 COMMD1 COX7B2 CPNE4 CPQ CPS1 CREB3L2 CREB5 CSMD1 CSMD3 CTNNA3 CTNND2 CXCL13 DAB1 DACH2 DCN DCX DDX10 DDX60L DENND1B DGKB DICER1 DIP2C DLEU7 DLG2 DMD DMXL2 DNAAF11 DNAH14 DNAJC5B DPP10 DPP6 ECT2L EDA EEIG2 ENOX1 ENTHD1 EPB41 EPHA6 EPHB1 EPM2A EYS FAF1 FBXL7 FCHSD2 FGF13 FHIP1A FHIT FIG4 FNBP1L FRMD3 FRYL FSHR GABRA3 GABRB1 GABRG1 GABRG3 GAP43 GBE1 GNG2 GOLGA7 GPC5 GPC6 GPHN GPR158 GPRC6A GRAMD1C GRID2 GRIN3A GRM5 GRM7 GSK3B HDDC2 HECW1 HECW2 HFM1 HIP1 HIVEP3 HPSE2 HTR2C HTR4 IBTK IGF1 IQCJ IQUB ITPR2 JADE2 KCNAB1 KCNH7 KCNH8 KDSR KHDC1 KHDRBS2 KIAA0319L KIAA1328 KIF13B KIF20B KIF6 KLHL13 LDB2 LEPR LHFPL2 LILRA2 LINGO2 LPP LRP1B LRRTM4 MACROD2 MALRD1 MAN2A1 MAP2K1 MAP7 MAST4 MBNL1 MCCC2 MCF2L2 MECOM MGAT4C MIA2 MIGA1 MSRB3 MTUS2 MYCT1 MYO5B MYRIP MYT1L NAALADL2 NBEA NCKAP5 NEDD4 NEGR1 NELL1 NELL2 NF1 NID2 NMNAT3 NMU NR4A3 NRXN3 NUBPL OPHN1 OSBPL1A PAK5 PAPPA2 PARD3B PCDH11X PCM1 PDE1A PDE4D PEX7 PHKB PIGN PLCXD3 PLEKHA5 PPFIA2 PPP2R2B PRKG1 PRKG2 PRKN PSD3 PTPN13 PTPRD RAB3GAP2 RABGAP1L RAP1GDS1 RAPGEF2 REC114 REPS2 RFX3 RNF150 RNF169 ROBO1 RPIA RSRC1 RYR2 SBF2 SDK1 SEMA3A SEMA3E SEMA5A SH3GL2 SH3RF3 SIL1 SKA1 SLAIN2 SLC12A8 SLC22A3 SLC24A2 SLC24A3 SLC2A13 SLC35F1 SLC44A5 SLC45A2 SLC9B1 SLCO1A2 SMAP1 SMG1 SNTG2 SOX6 SPAG16 SPIDR SPOCK3 SRD5A2 STIM2 STPG2 STXBP5L SUSD4 SYN2 SYNDIG1 SYT1 SYT9 TAFA2 TBCK THRB THSD7A TMC3 TNKS TNNI3K TNS3 TPK1 TRDN TRIM9 TRNT1 TSHR TSHZ2 TTC28 UACA UBE2H ULK4 UNC5C UST VEGFC VPS13A VPS13B VPS13C VPS53 WASF1 WDR7 WDR70 WWOX XKR9 XPR1 ZBTB20 ZFAND3 ZMAT4 ZNF407 ZNF438

Column: 1471-2105-11-609-S4.XLS-HuRef_SUMMARY-Unnamed_13
Genes (274): ABCA10 ABLIM2 ADAM12 ADAMTS20 ADCY1 ADCY2 ADH7 AFF2 ALDH1A1 ALPK1 AMN1 ANKFN1 ANKH ANKRD44 AOAH AP3B2 ARAP2 ARHGAP24 ARHGAP6 ARL15 ARMH4 ATG7 ATP2C2 ATP9B AUTS2 BANK1 BLTP1 BNC2 BRINP3 C1orf146 C6orf118 CADM1 CADPS CAP2 CATSPERT CBLB CCDC171 CCDC7 CCDC90B CDH20 CDH7 CDH8 CFAP299 CLASP2 CNTN5 COL24A1 COL6A6 COLEC12 COMMD1 COX7B2 CPNE4 CPQ CREB5 CSMD1 CSMD3 CTNNA3 CTNND2 CXCL13 DAB1 DACH2 DCAF12L1 DCDC1 DCN DCX DDX10 DDX60L DENND1B DGKB DICER1 DIP2C DLG2 DMD DMXL2 DNAAF11 DNAJC5B DPP10 ECT2L EDA EEIG2 ENTHD1 EPB41 EPHA6 EPHB1 EPM2A EYS FAF1 FBXL7 FCHSD2 FHIT FIG4 FNBP1L FRMD3 FRYL FSHR GABRA3 GABRB1 GABRG1 GABRG3 GAP43 GBE1 GLCCI1 GNG2 GOLGA7 GPC5 GPC6 GPHN GPR158 GPRC6A GRAMD1C GRID2 GRIN3A GRM7 GSK3B HDDC2 HECW1 HECW2 HFM1 HIP1 HIVEP3 HPSE2 HTR4 IBTK IGF1 IQCJ ITPR2 JADE2 KCNAB1 KCNH7 KCNH8 KDSR KHDRBS2 KIAA0319L KIAA1328 KIF13B KIF20B KIF6 KLHL1 KLHL13 LDB2 LEPR LILRA2 LINGO2 LPP LRP1B MACROD2 MAN2A1 MAP2K1 MAP7 MAST4 MBNL1 MCCC2 MCF2L2 MECOM MGAT4C MIA2 MIGA1 MSRB3 MTUS2 MYCT1 MYO5B MYRIP NAALADL2 NBEA NCKAP5 NEDD4 NEGR1 NELL1 NELL2 NF1 NID2 NMNAT3 NR4A3 NRXN3 NUBPL OSBPL1A PAK5 PAPPA2 PARD3B PCDH11Y PCM1 PDE1A PDE4D PEX7 PHKB PIGN PLCXD3 PLEKHA5 PPFIA2 PPP2R2B PRKG1 PRKG2 PRKN PSD3 PTPN13 PTPRD RAB32 RAB3GAP2 RABGAP1L RAP1GDS1 RAPGEF2 REPS2 RFX3 RNF150 RNF169 ROBO1 RPIA RSRC1 RYR2 SBF2 SCMH1 SEMA3A SEMA3E SEMA5A SH3GL2 SH3RF3 SIL1 SKA1 SLAIN2 SLC12A8 SLC22A3 SLC24A2 SLC24A3 SLC2A13 SLC35F1 SLC44A5 SLC45A2 SLC9B1 SLCO1A2 SMAP1 SMG1 SOX6 SPAG16 SPIDR SPOCK3 SRD5A2 STIM2 STPG2 STXBP5L SUSD4 SYN2 SYNDIG1 SYT9 TAFA2 TENM1 THRB THSD7A TMC3 TNKS TNNI3K TRDN TRIM9 TRNT1 TSHR TSHZ2 TTC28 UACA ULK4 UNC5C UST VEGFC VPS13A VPS13B VPS13C VPS53 WASF1 WDR7 WDR70 WWOX XKR9 XPR1 ZBTB20 ZFAND3 ZNF407 ZNF438

Column: 1471-2105-11-609-S1.XLS-L1HS_FL_DETAILS-Unnamed_7; 1471-2105-11-609-S1.XLS-L1HS_SUMMARY-Unnamed_20
Caption: RISCI was tested on full length (>6 Kb) (Table **1**)  Additional file 1Full length L1HS results Full length L1HS results for reference human genome comparison with chimpanzee, Celera and HuRef genomes  Click here for file
Genes (85): ACVR1C ADGRL3 ANTXR2 ATP10B AUTS2 B3GLCT CACNA2D3 CAMK4 CD38 CDH13 CDK14 CFAP52 CMYA5 CNTNAP2 COL19A1 COL24A1 COL28A1 CPNE8 CYRIA DCDC1 DENND1B DEUP1 DIS3L2 DOCK4 EPHA3 FAM120C FAM153A FBXL7 FRAS1 FSTL4 FTO GPC5 GRID2 HEPH HPSE2 HSD17B11 IL20RB IMMP2L IQCJ ITGB6 KCNB2 KCNIP4 KCNQ5 LAMA2 LRP2 LSAMP MAGI3 ME1 MUSK NEGR1 NEK1 NIBAN1 NOD1 PCDH11Y PDE11A PGAP1 PHLPP1 PKHD1 PPP2R2B PRKCA PRMT8 RAB3IP RABGAP1L RASEF RB1 SCFD1 SH3GL3 SLC25A43 SNX30 SPAG16 SPOCK3 SSBP2 STAG1 SVEP1 TBC1D32 TENM4 TMEM117 TMLHE TPST1 TSPAN5 TTC28 TTL XIRP2 XPR1 ZNF638

Column: 1471-2105-11-609-S1.XLS-L1HS_FL_DETAILS-Unnamed_10; 1471-2105-11-609-S1.XLS-L1HS_SUMMARY-Unnamed_14
Genes (92): ACVR1C ADGRL3 ANTXR2 ATP10B AUTS2 B3GLCT BHLHE40 CACNA2D3 CAMK4 CD38 CDH13 CDK14 CFAP52 CLCN5 CMYA5 CNTNAP2 COL19A1 COL24A1 COL28A1 CPNE8 CYRIA DCDC1 DENND1B DEUP1 DIS3L2 DLG2 DOCK4 EPHA3 FAM120C FBXL7 FEZ1 FRAS1 FSTL4 FTO GPC5 GRID2 HEPH HPSE2 HSD17B11 IL20RB IMMP2L IQCJ ITGB6 KCNB2 KCNIP4 KCNQ5 LAMA2 LRP2 LSAMP MAGI3 ME1 MUSK NEGR1 NEK1 NIBAN1 NOD1 PCDH11X PCDH11Y PDE11A PGAP1 PHLPP1 PKHD1 PPP2R2B PRKCA PRMT8 RAB3IP RABGAP1L RASEF RB1 RIPOR2 SCFD1 SH3GL3 SLC25A43 SNX30 SPAG16 SPOCK3 SSBP2 STAG1 SVEP1 TBC1D32 TENM4 TMEM117 TMLHE TPST1 TRAT1 TSPAN5 TTC28 TTL USP43 XIRP2 XPR1 ZNF638
